Paper: PMC9583166
Source: Rummagene, which extracts columns of genes from supplementary tables. Genes are given as human symbols even where the study used another organism, and not in the table's order.

Column: fcell-10-987754.nxml--Protein
Caption: Full length genes of RAS and RHO GTPases (**Table 1**)  SIN1-RBD interaction with proteins of the RAS superfamilyHRASNRASKRAS4BKRAS4ARIT1RRASERASRALARHEBRAP2ARHOATC21CDC42RAC1RAC2
Genes (13): CDC42, ERAS, HRAS, NRAS, RAC1, RAC2, RALA, RAP2A, RHEB, RHOA, RIT1, RRAS, RRAS2
